Paper: PMC11109008 (part 3 of 3)
Gene lists read by software from the paper's tables and supplementary files (Rummagene). Names were converted to human gene symbols, whatever the organism studied; row order is not kept.

Column: mmc2.xlsx-Table_S1-13-Unnamed_2
Genes (727): AASDHPPT, ABCA10, ABCB7, ABCD3, ABCE1, ABT1, ACADM, ACIN1, ACSL3, ACTG1, ACTR1A, AGK, AHSA1, AIFM1, AIMP1, AIMP2, ALB, ALDH5A1, ANKFY1, ANKRD28, ANXA2, AP2A1, APMAP, ARF1, ARF4, ARGLU1, ASCC3, ATAD3A, ATP1A1, ATP1B3, ATP2A2, ATP5F1A, ATP5F1B, ATP5F1C, ATP5ME, ATP5MF, ATP5MG, ATP5PD, ATP5PO, BAX, BCAP31, BCAS2, BCLAF1, BOLA2, BSG, BZW1, C1QBP, C1orf35, CAD, CAMSAP3, CAND1, CANX, CAPZA1, CAPZB, CBR1, CCDC47, CCT2, CCT3, CCT4, CCT5, CCT6A, CCT7, CCT8, CD9, CDC42, CDC42BPA, CDC5L, CDIPT, CDK1, CDK9, CEBPZ, CENPV, CFAP20, CHCHD3, CHD4, CHLSN, CHTOP, CISD2, CKAP4, CKAP5, CLCC1, CLNS1A, CLPX, CLTA, CLTC, CMAS, CNOT1, CNOT9, CNP, COA3, COPA, COPB1, COPB2, COPE, COPG1, COX15, COX4I1, COXFA4, CPSF1, CPSF6, CSDE1, CSE1L, CSTB, CTPS1, CYB5B, CYB5R3, CYC1, DAD1, DAP3, DCAKD, DCD, DDB1, DDOST, DDX1, DDX17, DDX18, DDX21, DDX3X, DDX41, DDX46, DDX5, DDX50, DDX51, DHCR7, DHRS7, DHX15, DHX30, DHX36, DHX57, DHX8, DHX9, DIMT1, DKC1, DNAJA1, DNAJA2, DNAJA3, DNAJC10, DNAJC7, DNM2, DPM1, DRG1, DSG1, DSP, DYNC1H1, DYNC1LI1, EEF1B2, EEF1D, EEF1E1, EEF1G, EEF2, EFTUD2, EHD4, EIF2S1, EIF3A, EIF3B, EIF3C, EIF3D, EIF3E, EIF3F, EIF3I, EIF4A1, EIF4A3, EIF4B, EIF4G1, EIF6, ELAVL1, ELAVL2, EMD, ENO1, EPHX1, EPRS1, ERLIN2, ESYT1, EXOSC10, EXOSC2, EXOSC4, EXOSC6, EXOSC7, EXOSC9, FAM120A, FASN, FAU, FBL, FLG2, FLNA, FMR1, FRYL, FXR1, FXR2, GAPDH, GCN1, GDPD1, GEMIN4, GLO1, GLYR1, GNAI3, GNB1, GNB1L, GNL3, GOLGA4, GPATCH11, GSTP1, GTF3C1, GTF3C2, GTF3C3, GTF3C5, GTPBP1, GTPBP4, H1-10, H1-3, H2AC7, H2BC11, H2BC5, H3-3A, H4C1, HACD3, HADHA, HADHB, HAX1, HCCS, HDAC1, HLA-A, HLA-C, HNRNPA0, HNRNPA1, HNRNPA2B1, HNRNPA3, HNRNPAB, HNRNPC, HNRNPD, HNRNPDL, HNRNPF, HNRNPH1, HNRNPH3, HNRNPK, HNRNPL, HNRNPM, HNRNPR, HNRNPU, HPRT1, HRNR, HSD17B10, HSD17B12, HSDL1, HSP90AA1, HSP90AB1, HSP90B1, HSPA1A, HSPA5, HSPA8, HSPA9, HSPD1, HSPH1, IARS1, IGF2BP1, IGF2BP2, IGF2BP3, IKBIP, ILF2, ILF3, IMMT, IMPDH2, IPO5, IPO7, IPO8, IPO9, IRS4, JAGN1, JAK1, JUP, KCTD17, KCTD2, KCTD5, KHDRBS1, KHSRP, KIF11, KIF5B, KPNA3, KPNB1, KPRP, KTN1, LAMP1, LARP1, LAS1L, LBR, LDHA, LDHB, LETM1, LIN28B, LMAN2, LMNB1, LRPPRC, LRRC59, LSM14A, LSS, LUC7L2, LYAR, MAGED2, MAGOHB, MAGT1, MAIP1, MAP1B, MAP3K7, MARCKS, MARCKSL1, MATR3, MCM3, MCM5, MCM7, MDN1, MGST3, MIF, MLEC, MOB2, MOGS, MOV10, MPC2, MRPL11, MRPL12, MRPL22, MRPS18B, MRPS2, MRPS22, MRPS23, MRPS28, MRPS34, MRTO4, MT-CO2, MTCH2, MTDH, MTFP1, MTHFD1, MTHFD1L, MTHFD2, MTREX, MYBBP1A, MYH10, MYH9, MYL12A, MYL6, NACA, NAT10, NCBP1, NDUFA10, NDUFA13, NDUFA5, NDUFA9, NDUFAF2, NDUFB10, NDUFB4, NDUFS1, NDUFS2, NDUFS3, NHP2, NIFK, NIPSNAP1, NME1, NNT, NOC4L, NOP14, NOP2, NOP56, NOP58, NPEPPS, NPM1, NRAS, NSDHL, NSF, NSUN2, NTPCR, NUCLEOLIN, NUDT21, NUMA1, OAT, OBI1, PABPC1, PABPC4, PAICS, PARP1, PAXBP1, PCBP1, PCBP2, PCNA, PDCD11, PDCD6, PDHA1, PDHB, PDIA6, PFKFB3, PFKL, PFKM, PFKP, PGAM5, PGRMC1, PGRMC2, PHB1, PHB2, PHF6, PHGDH, PIGK, PKM, PLRG1, PLS3, POLD1, POLDIP2, POLDIP3, POLR1C, POR, PPIA, PPIB, PPM1B, PPP1CA, PPP1CB, PPP6C, PRDX1, PRDX2, PRDX6, PRKDC, PRMT1, PRMT5, PRPF19, PRPF31, PRPF6, PRPF8, PRPS1, PSMA4, PSMA5, PSMA7, PSMB6, PSMC1, PSMC2, PSMC5, PSMC6, PSMD1, PSMD11, PSMD13, PSMD2, PSMD3, PSMD4, PSMD6, PSMD7, PSME3, PTBP1, PTS, PUF60, PURA, PURB, PYCR3, QPCTL, QPRT, RAB10, RAB11B, RAB18, RAB1A, RAB2A, RAB5C, RAB6A, RAB7A, RAC3, RACK1, RALY, RAN, RANBP1, RANGAP1, RAP1B, RARS1, RARS2, RBM10, RBM17, RBM25, RBM26, RBM28, RBM39, RBM4, RBMX, RCC2, RCL1, RDH11, RFC2, RFC3, RFC4, RFC5, RHOA, RHOT1, RIF1, RIOK1, RPA1, RPF2, RPL10, RPL10A, RPL11, RPL12, RPL13, RPL13A, RPL14, RPL15, RPL17, RPL18, RPL18A, RPL19, RPL21, RPL22, RPL23, RPL23A, RPL24, RPL26, RPL27, RPL27A, RPL28, RPL29, RPL3, RPL30, RPL31, RPL32, RPL34, RPL35, RPL35A, RPL36, RPL36AL, RPL37A, RPL38, RPL4, RPL5, RPL6, RPL7, RPL7A, RPL8, RPL9, RPLP0, RPLP2, RPN1, RPN2, RPP30, RPS10, RPS11, RPS12, RPS13, RPS14, RPS15, RPS15A, RPS16, RPS17, RPS18, RPS19, RPS2, RPS20, RPS23, RPS24, RPS25, RPS26, RPS27, RPS27A, RPS29, RPS3, RPS3A, RPS4X, RPS5, RPS6, RPS7, RPS8, RPS9, RPSA, RRP1B, RSL1D1, RTCB, RTRAF, RUVBL1, RUVBL2, SACM1L, SAP18, SAR1A, SART1, SCAMP2, SCAMP3, SCO2, SCYL2, SDHA, SEC11A, SEC61A1, SERBP1, SERPINH1, SF3B1, SF3B2, SF3B3, SF3B6, SFXN1, SLC16A1, SLC1A5, SLC25A1, SLC25A10, SLC25A11, SLC25A13, SLC25A24, SLC25A3, SLC25A4, SLC25A5, SLC25A6, SLC3A2, SMC2, SMCHD1, SMN1, SNRNP200, SNRNP40, SNRPA, SNRPA1, SNRPD1, SNRPD2, SNRPD3, SNRPE, SNRPF, SNRPN, SPCS2, SPCS3, SPIN1, SPINDOC, SPRR1A, SRP14, SRP72, SRP9, SRPRB, SRRM2, SRRT, SRSF1, SRSF2, SRSF3, SRSF5, SRSF6, SRSF7, SRSF9, SSB, SSBP1, SSR1, SSR4, STK38, STOML2, STRAP, STT3A, STT3B, STX12, STX7, SUN2, SURF4, SYNCRIP, SYNE2, SYNGR1, TAB1, TARDBP, TBL2, TCP1, TECR, TFIP11, TFRC, THEM6, THOC3, THOC6, THRAP3, TIMM23, TIMM44, TIMM50, TMED10, TMED2, TMED7, TMED9, TMEM205, TMEM33, TMX1, TNPO1, TOMM20, TOMM22, TOMM40, TOMM70, TOP1, TOP2A, TOP2B, TRA2A, TRA2B, TRAP1, TRIM21, TRIM28, TRIP13, TRMT10C, TSR1, TTC28, TUBA1A, TUBA1B, TUBB, TUBB2B, TUBB4B, TUFM, TXN, TXNDC12, TXNDC5, U2AF1, U2AF2, U2SURP, UCK2, UPF1, UQCRC1, UQCRC2, USP9X, UTP18, VAMP7, VAPB, VAT1, VDAC1, VDAC2, VDAC3, WDR18, WDR3, WDR5, WDR6, WDR77, WDR83, XPO1, XPO5, XPOT, XRCC5, XRCC6, XRN2, YBX1, YTHDC2, YTHDF2, YWHAE, YWHAQ, ZC3H11A, ZC3HAV1, ZMPSTE24

Column: mmc3.xlsx-Table_S2-Unnamed_1
Genes (1214): AAAS, AAR2, AASDHPPT, ABCA10, ABCB10, ABCB7, ABCD3, ABCE1, ABCF1, ABT1, ACAD9, ACADM, ACADSB, ACADVL, ACAT1, ACIN1, ACLY, ACSL3, ACTG1, ACTR1A, ADAR, ADRM1, AFG2B, AFG3L2, AGK, AGPS, AHCY, AHSA1, AIFM1, AIMP1, AIMP2, ALB, ALDH1B1, ALDH1L2, ALDH5A1, ALDOA, ALG5, ALYREF, ANAPC1, ANAPC7, ANKFY1, ANKRD28, ANXA1, ANXA2, AP1M1, AP2A1, AP2B1, AP3B1, AP3D1, AP3S1, APMAP, APOBEC3C, APOL2, APOO, APOOL, APRT, ARCN1, ARF1, ARF4, ARF5, ARG1, ARGLU1, ARHGEF2, ARL1, ARL6IP1, ARL6IP4, ARL8B, ASCC3, ASNS, ATAD3A, ATG9A, ATL2, ATP1A1, ATP1B3, ATP2A2, ATP5F1A, ATP5F1B, ATP5F1C, ATP5ME, ATP5MF, ATP5MG, ATP5MK, ATP5PB, ATP5PD, ATP5PO, ATP6AP2, ATP6V0D1, ATP6V1A, ATP6V1H, ATXN10, AUP1, AURKB, BAG5, BAG6, BANF1, BAX, BCAP31, BCAS2, BCLAF1, BCS1L, BLMH, BMS1, BOLA2, BRI3BP, BRIX1, BSG, BUB3, BYSL, BZW1, BZW2, C1QBP, C1orf35, C3, C8orf33, CAD, CALML3, CALML5, CAMSAP3, CAND1, CAND2, CANX, CAPN1, CAPNS1, CAPRIN1, CAPZA1, CAPZB, CASP14, CBR1, CCAR2, CCDC47, CCDC51, CCDC88A, CCT2, CCT3, CCT4, CCT5, CCT6A, CCT7, CCT8, CD81, CD9, CDC23, CDC42, CDC42BPA, CDC45, CDC5L, CDIPT, CDK1, CDK2, CDK4, CDK5, CDK9, CDKAL1, CEBPZ, CENPV, CFAP20, CFL1, CHCHD3, CHD4, CHLSN, CHTOP, CISD2, CKAP4, CKAP5, CKB, CLCC1, CLNS1A, CLPP, CLPX, CLTA, CLTC, CMAS, CMBL, CMTM6, CNOT1, CNOT12, CNOT7, CNOT9, CNP, COA3, COG1, COMT, COPA, COPB1, COPB2, COPE, COPG1, COPG2, COPS4, COX15, COX4I1, COX5A, COX6C, COX7A2, COXFA4, CPSF1, CPSF2, CPSF6, CPT2, CRKL, CSDE1, CSE1L, CSTB, CTBP1, CTPS1, CTSD, CYB5B, CYB5R1, CYB5R3, CYC1, CYP51A1, DAD1, DAP3, DARS1, DBI, DCAKD, DCD, DCTN1, DDB1, DDOST, DDRGK1, DDX1, DDX17, DDX18, DDX21, DDX24, DDX27, DDX28, DDX3X, DDX41, DDX46, DDX5, DDX50, DDX51, DDX52, DDX6, DERL1, DHCR24, DHCR7, DHRS7, DHRS7B, DHX15, DHX30, DHX36, DHX57, DHX8, DHX9, DICER1, DIMT1, DIS3, DKC1, DLAT, DNAAF5, DNAJA1, DNAJA2, DNAJA3, DNAJB1, DNAJB6, DNAJC10, DNAJC11, DNAJC13, DNAJC19, DNAJC7, DNAJC9, DNM2, DOCK4, DPM1, DRAP1, DRG1, DSC1, DSG1, DSP, DYNC1H1, DYNC1I2, DYNC1LI1, DYNC2H1, DYNLL1, DYNLT1, E2F7, EBNA1BP2, EBP, ECPAS, EDC4, EEF1B2, EEF1D, EEF1E1, EEF1G, EEF2, EFTUD2, EHD4, EI24, EIF1AX, EIF2B2, EIF2S1, EIF3A, EIF3B, EIF3C, EIF3D, EIF3E, EIF3F, EIF3H, EIF3I, EIF3K, EIF3L, EIF3M, EIF4A1, EIF4A3, EIF4B, EIF4G1, EIF5, EIF6, ELAVL1, ELAVL2, ELMOD2, ELP1, EMC1, EMC2, EMC3, EMC6, EMC7, EMD, ENO1, EPHX1, EPPK1, EPRS1, ERH, ERLIN1, ERLIN2, ESYT1, ETFA, ETFDH, EXOC2, EXOSC1, EXOSC10, EXOSC2, EXOSC4, EXOSC6, EXOSC7, EXOSC8, EXOSC9, F11R, FABP5, FAF2, FAM114A2, FAM120A, FANCI, FAR1, FARSA, FASN, FAU, FBL, FBXO31, FLG, FLG2, FLNA, FMR1, FRYL, FUS, FXR1, FXR2, G3BP1, GADD45GIP1, GALK1, GANAB, GAPDH, GART, GCDH, GCN1, GDPD1, GEMIN4, GEMIN5, GEMIN8, GET4, GFPT1, GHITM, GLMN, GLO1, GLYR1, GM2A, GNAI3, GNB1, GNB1L, GNL3, GNPAT, GOLGA4, GPAA1, GPATCH11, GPATCH4, GPD2, GPN1, GPX8, GRSF1, GRWD1, GSTP1, GTF3C1, GTF3C2, GTF3C3, GTF3C4, GTF3C5, GTPBP1, GTPBP4, H1-10, H1-3, H2AC7, H2AZ2, H2BC11, H2BC5, H3-3A, H4C1, HACD2, HACD3, HACL2, HADHA, HADHB, HAT1, HAX1, HBA1, HBB, HCCS, HDAC1, HDHD5, HEATR3, HERC2, HERC5, HLA-A, HLA-C, HMOX2, HNRNPA0, HNRNPA1, HNRNPA2B1, HNRNPA3, HNRNPAB, HNRNPC, HNRNPD, HNRNPDL, HNRNPF, HNRNPH1, HNRNPH2, HNRNPH3, HNRNPK, HNRNPL, HNRNPM, HNRNPR, HNRNPU, HNRNPUL2, HP1BP3, HPRT1, HRNR, HS2ST1, HSD17B10, HSD17B11, HSD17B12, HSD17B7, HSDL1, HSDL2, HSP90AA1, HSP90AB1, HSP90B1, HSPA1A, HSPA5, HSPA8, HSPA9, HSPB1, HSPD1, HSPH1, IARS1, IDH2, IDH3A, IDH3B, IDI1, IGF2BP1, IGF2BP2, IGF2BP3, IKBIP, IL36G, ILF2, ILF3, IMMT, IMPDH2, IPO11, IPO4, IPO5, IPO7, IPO8, IPO9, IQGAP1, IRS4, IVNS1ABP, JAGN1, JAK1, JUP, KARS1, KCTD17, KCTD2, KCTD5, KDELR1, KDELR2, KEAP1, KHDRBS1, KHSRP, KIF11, KIF2A, KIF5B, KPLCE, KPNA1, KPNA2, KPNA3, KPNB1, KPRP, KTN1, LAMP1, LAMP2, LARP1, LARS1, LAS1L, LBR, LCLAT1, LCN2, LDHA, LDHB, LETM1, LGALS7, LIN28B, LMAN1, LMAN2, LMNB1, LONP1, LPCAT1, LRPPRC, LRRC59, LSM14A, LSS, LUC7L, LUC7L2, LUC7L3, LYAR, MAGED2, MAGOHB, MAGT1, MAIP1, MAP1B, MAP3K7, MARCKS, MARCKSL1, MAT2A, MATR3, MBLAC2, MCM2, MCM3, MCM4, MCM5, MCM7, MDN1, MFAP1, MGST3, MICOS13, MIF, MLEC, MMGT1, MMS19, MOB2, MOGS, MOSPD2, MOV10, MPC2, MPDU1, MRI1, MRM3, MRPL10, MRPL11, MRPL12, MRPL13, MRPL19, MRPL22, MRPL37, MRPS16, MRPS18B, MRPS2, MRPS22, MRPS23, MRPS25, MRPS27, MRPS28, MRPS31, MRPS34, MRPS9, MRTO4, MT-CO2, MT-ND5, MTA2, MTCH2, MTDH, MTFP1, MTHFD1, MTHFD1L, MTHFD2, MTREX, MTX1, MYBBP1A, MYCBP2, MYH10, MYH14, MYH9, MYL12A, MYL6, NACA, NAP1L1, NAPA, NAT10, NCAPD2, NCAPG, NCBP1, NCDN, NDUFA10, NDUFA13, NDUFA5, NDUFA9, NDUFAF2, NDUFAF4, NDUFB10, NDUFB4, NDUFB9, NDUFS1, NDUFS2, NDUFS3, NDUFS7, NDUFS8, NELFB, NHP2, NIFK, NIP7, NIPSNAP1, NKRF, NME1, NNT, NOC2L, NOC4L, NOM1, NOMO1, NOP14, NOP16, NOP2, NOP56, NOP58, NPEPPS, NPM1, NRAS, NSDHL, NSF, NSUN2, NT5C3A, NTPCR, NUCLEOLIN, NUDT21, NUMA1, NUP188, NUP205, NUP210, NUP93, OAT, OBI1, OCIAD1, ODR4, ORC5, OSTC, OTUD4, OXA1L, PABPC1, PABPC4, PAICS, PAK1IP1, PAM16, PANK4, PARP1, PAXBP1, PCBP1, PCBP2, PCID2, PCNA, PDCD11, PDCD6, PDHA1, PDHB, PDIA4, PDIA6, PDXDC1, PELO, PELP1, PES1, PFKFB3, PFKL, PFKM, PFKP, PGAM1, PGAM5, PGK1, PGM3, PGRMC1, PGRMC2, PHB1, PHB2, PHF6, PHGDH, PIGK, PIGS, PIP, PIP5K1A, PITPNB, PKM, PLG, PLIN3, PLRG1, PLS3, PNN, PNO1, POLD1, POLDIP2, POLDIP3, POLR1C, POLR2B, POLR2C, POLR2H, POLR3A, POLRMT, POR, PPIA, PPIB, PPIG, PPM1B, PPP1CA, PPP1CB, PPP2CA, PPP2R1A, PPP6C, PPP6R1, PPP6R3, PRAF2, PRDX1, PRDX2, PRDX6, PREB, PRKAG1, PRKAR2A, PRKDC, PRMT1, PRMT5, PRORP, PRPF19, PRPF31, PRPF40A, PRPF6, PRPF8, PRPS1, PRPSAP1, PRPSAP2, PRXL2A, PSMA4, PSMA5, PSMA6, PSMA7, PSMB5, PSMB6, PSMC1, PSMC2, PSMC3, PSMC4, PSMC5, PSMC6, PSMD1, PSMD11, PSMD12, PSMD13, PSMD14, PSMD2, PSMD3, PSMD4, PSMD6, PSMD7, PSMD8, PSME1, PSME3, PTBP1, PTCD1, PTCD3, PTDSS1, PTGES2, PTS, PUF60, PURA, PURB, PWP2, PYCR1, PYCR2, PYCR3, QPCT, QPCTL, QPRT, RAB10, RAB11B, RAB13, RAB18, RAB1A, RAB1B, RAB2A, RAB3GAP2, RAB5C, RAB6A, RAB7A, RAB8A, RAB8B, RAB9A, RABL3, RAC3, RACK1, RALY, RAN, RANBP1, RANGAP1, RAP1B, RARS1, RARS2, RBBP4, RBM10, RBM14, RBM15, RBM17, RBM25, RBM26, RBM28, RBM39, RBM4, RBM8A, RBMX, RBMX2, RCC2, RCL1, RDH11, REEP4, REPIN1, RER1, RFC1, RFC2, RFC3, RFC4, RFC5, RHOA, RHOT1, RHOT2, RIF1, RIOK1, RPA1, RPF2, RPL10, RPL10A, RPL11, RPL12, RPL13, RPL13A, RPL14, RPL15, RPL17, RPL18, RPL18A, RPL19, RPL21, RPL22, RPL22L1, RPL23, RPL23A, RPL24, RPL26, RPL27, RPL27A, RPL28, RPL29, RPL3, RPL30, RPL31, RPL32, RPL34, RPL35, RPL35A, RPL36, RPL36AL, RPL37A, RPL38, RPL4, RPL5, RPL6, RPL7, RPL7A, RPL7L1, RPL8, RPL9, RPLP0, RPLP2, RPN1, RPN2, RPP30, RPP38, RPS10, RPS11, RPS12, RPS13, RPS14, RPS15, RPS15A, RPS16, RPS17, RPS18, RPS19, RPS2, RPS20, RPS23, RPS24, RPS25, RPS26, RPS27, RPS27A, RPS28, RPS29, RPS3, RPS3A, RPS4X, RPS5, RPS6, RPS7, RPS8, RPS9, RPSA, RRP12, RRP1B, RSL1D1, RTCB, RTN3, RTN4, RTRAF, RUVBL1, RUVBL2, S100A11, S100A8, S100A9, SAAL1, SACM1L, SAE1, SAMHD1, SAP18, SAR1A, SART1, SBSN, SCAMP1, SCAMP2, SCAMP3, SCARB1, SCD, SCFD1, SCO2, SCYL2, SDHA, SDHB, SEC11A, SEC22B, SEC61A1, SEC61B, SERBP1, SERPINB12, SERPINB3, SERPINH1, SF3A1, SF3B1, SF3B2, SF3B3, SF3B4, SF3B6, SFN, SFSWAP, SFXN1, SGTA, SKIC8, SKP1, SLC16A1, SLC1A5, SLC25A1, SLC25A10, SLC25A11, SLC25A13, SLC25A17, SLC25A20, SLC25A22, SLC25A24, SLC25A3, SLC25A4, SLC25A5, SLC25A6, SLC27A4, SLC37A4, SLC3A2, SLC7A5, SLIRP, SLX9, SMC2, SMC4, SMCHD1, SMN1, SNRNP200, SNRNP40, SNRNP70, SNRPA, SNRPA1, SNRPD1, SNRPD2, SNRPD3, SNRPE, SNRPF, SNRPG, SNRPN, SNW1, SOAT1, SPCS2, SPCS3, SPIN1, SPINDOC, SPRR1A, SPRR2A, SPRR4, SRM, SRP14, SRP68, SRP72, SRP9, SRPK1, SRPK2, SRPRA, SRPRB, SRRM2, SRRT, SRSF1, SRSF10, SRSF2, SRSF3, SRSF5, SRSF6, SRSF7, SRSF9, SSB, SSBP1, SSR1, SSR4, SSRP1, STAU1, STIP1, STK38, STK38L, STOML2, STRAP, STT3A, STT3B, STUB1, STX12, STX4, STX7, STXBP3, SUB1, SUN2, SURF4, SYNCRIP, SYNE1, SYNE2, SYNGR1, TAB1, TARBP1, TARDBP, TBC1D15, TBL2, TBL3, TCP1, TECR, TEX264, TFB1M, TFIP11, TFRC, TGM3, THEM6, THOC2, THOC3, THOC6, THRAP3, TIMM23, TIMM29, TIMM44, TIMM50, TIMMDC1, TKFC, TLN1, TMCO1, TMED10, TMED2, TMED7, TMED9, TMEM109, TMEM126A, TMEM14C, TMEM177, TMEM205, TMEM33, TMEM43, TMEM65, TMEM97, TMPO, TMX1, TMX2, TNPO1, TNPO3, TOMM20, TOMM22, TOMM40, TOMM70, TOP1, TOP2A, TOP2B, TOR1AIP1, TPD52L2, TPI1, TRA2A, TRA2B, TRAP1, TRIM21, TRIM28, TRIP13, TRMT10C, TRMT112, TRMT1L, TRMT6, TRPC4, TSPAN6, TSR1, TTC28, TUBA1A, TUBA1B, TUBB, TUBB2B, TUBB4A, TUBB4B, TUBB6, TUBGCP2, TUFM, TXN, TXNDC12, TXNDC5, TYMP, U2AF1, U2AF2, U2SURP, UBA1, UBAC2, UBE2C, UBE3C, UBR5, UCK2, UNC45A, UPF1, UPF3B, UQCRC1, UQCRC2, UQCRFS1, UQCRQ, USO1, USP10, USP9X, UTP18, VAMP3, VAMP7, VAPA, VAPB, VAT1, VDAC1, VDAC2, VDAC3, VIM, VMA21, VPS45, WDR18, WDR3, WDR36, WDR5, WDR6, WDR77, WDR83, XPO1, XPO5, XPO6, XPOT, XRCC5, XRCC6, XRN2, YARS1, YBX1, YME1L1, YTHDC2, YTHDF2, YWHAB, YWHAE, YWHAG, YWHAQ, YWHAZ, ZC3H11A, ZC3H18, ZC3HAV1, ZCCHC3, ZMPSTE24, ZNF326, ZNF768, ZNG1A, ZWINT

Column: mmc4.xlsx-Table_S3-1-Unnamed_1
Genes (132): ABCE1, ABT1, ACAT1, ADAR, AFG2B, AIMP2, ALB, ALYREF, ARHGEF2, ATP5ME, ATP5PO, ATP6V0D1, BMS1, CCAR2, CCT6A, CENPV, CHTOP, COPG1, COX5A, COX6C, CRKL, DDX21, DDX27, DDX46, DDX50, DDX52, DNM2, DPM1, DSG1, EBNA1BP2, EEF2, EMC2, EXOSC1, FAM120A, FAU, FMR1, FXR2, GANAB, GAPDH, GLYR1, GPATCH4, H1-3, H2BC5, HERC5, HNRNPAB, HNRNPUL2, HP1BP3, HSDL2, HSPA1A, HSPD1, IPO4, IQGAP1, JUP, KIF2A, KIF5B, KPLCE, KPRP, LBR, LDHA, LONP1, MFAP1, MIF, MOGS, MT-ND5, MTHFD1L, MTHFD2, MTREX, NDUFA9, NDUFB4, NDUFS3, NDUFS7, NIPSNAP1, NKRF, NOM1, NOP2, NPM1, NSUN2, OCIAD1, OXA1L, PARP1, PHB1, PIGS, PKM, POLRMT, PPP2R1A, PRPSAP1, PSMC1, PSMD7, PTDSS1, PURA, PWP2, PYCR2, PYCR3, RAB13, RANBP1, RFC1, RFC4, RPL11, RPL12, RPL13, RPL18, RPL27A, RPL29, RPL34, RPL35A, RPL6, RPL8, RPL9, RPN2, RPS17, RPS20, RPS23, RPS7, SART1, SCAMP2, SDHB, SLC27A4, SMN1, SNW1, SRPK1, SRSF10, STOML2, TBL3, TFIP11, TIMM44, TIMM50, TMEM109, TMEM43, TRAP1, U2AF2, WDR36, ZC3H18

Column: mmc4.xlsx-Table_S3-2-Unnamed_1
Genes (118): ABCD3, ADRM1, AIFM1, ANXA1, AP3S1, ARCN1, ARG1, ARL1, ARL6IP1, ARL6IP4, ATP5MK, ATP5PB, ATP6V1A, BYSL, CALML3, CALML5, CASP14, CBR1, CFL1, CMBL, CMTM6, COPG1, COX4I1, COX5A, CPT2, CTSD, CYB5R1, DERL1, DHRS7B, DLAT, DNAAF5, DPM1, DSC1, DSP, EIF3K, ELP1, EMC3, EMC7, EPPK1, FABP5, FLG, FUS, GPX8, GSTP1, HACD2, HAT1, HSPB1, IL36G, IPO4, KARS1, KDELR1, KDELR2, KPNA2, LGALS7, LUC7L3, MAT2A, MRPS27, MTHFD1L, NAP1L1, NAPA, NCDN, NDUFAF4, NDUFB10, NDUFB9, NDUFS8, NIP7, NOMO1, NUP205, PAM16, PGK1, POLR3A, PPP2R1A, PRXL2A, PSMB5, PSMC3, PSMC4, PSMD3, PSMD8, PSME3, PTGES2, PYCR2, RAB1B, RAB8A, RAB8B, RBM14, RER1, RHOA, RTN3, S100A11, S100A8, S100A9, SCFD1, SDHB, SERPINB3, SF3B4, SFN, SLC1A5, SLC25A22, SNW1, SPINDOC, SRP68, SRPRB, STXBP3, SUB1, SUN2, SYNE1, TPI1, TTC28, TUBA1A, TUBB4A, TYMP, UBA1, UBR5, UCK2, VAPA, YWHAE, YWHAG, YWHAZ

Column: mmc4.xlsx-Table_S3-3-Unnamed_1
Genes (133): ABCD3, ACAD9, ACSL3, ADRM1, AFG3L2, AIFM1, ALDH1B1, ALYREF, APOO, ARCN1, ASNS, ATP5MK, ATP5PB, ATP6V1A, BAG5, BANF1, BYSL, CBR1, CCT2, CCT7, CDC23, CDC45, CDK2, CFL1, COPG2, COX4I1, COX5A, COX7A2, CSTB, CYP51A1, DDRGK1, DHCR24, DHRS7B, DNAJB1, DNAJC11, DNAJC9, DPM1, DRAP1, EHD4, EIF3E, EIF3L, EMC2, EMC3, EMC6, EMC7, ENO1, ETFA, FAF2, FAM114A2, GLMN, GPATCH4, GRWD1, HAT1, HSD17B11, HSPB1, IMPDH2, IPO4, KARS1, KPLCE, KPNA2, LCLAT1, LUC7L3, MAT2A, MCM4, MLEC, MRM3, MTX1, MYH14, NAP1L1, NDUFAF4, NDUFB9, NDUFS7, NDUFS8, NELFB, NOC2L, ORC5, OXA1L, PAM16, PDIA6, PDXDC1, PLG, PPIG, PPP2R1A, PRORP, PSMB5, PSMC3, PSMC4, PSMD12, PSMD3, PSMD4, PSMD8, PSME3, PTGES2, PYCR2, RARS2, RBM14, RPN2, RTN4, S100A8, SAE1, SCAMP1, SCD, SEC61B, SLC25A22, SLC27A4, SLC7A5, SLX9, SNRPG, SPINDOC, SPRR2A, SRPRB, STIP1, STK38L, STOML2, STUB1, STXBP3, SUN2, TMEM14C, TMPO, TMX2, TOR1AIP1, TPD52L2, TSPAN6, TUBA1A, TUBB4A, TUBB4B, UBE3C, UCK2, UNC45A, VAPA, VPS45, YWHAG, YWHAZ
